Paper: PMC4799631
Source: Rummagene, which extracts columns of genes from supplementary tables. Genes are given as human symbols even where the study used another organism, and not in the table's order.

Column: 12711_2016_Article_198.nxml--Gen; 12711_2016_198_MOESM1_ESM.docx-1-Generation
Caption: Data included phenotypic records for **1**  Summary statistics of the phenotypes available for 16 traitsa in each generation (G)G1G2G3G4G5G6G7G8G9G10G11
Genes (7): MSH5, GPANK1, CLIC1, C6orf47, BAG6, WHR1, PRB3
